Paper: PMC11111680
Source: Rummagene, which extracts columns of genes from supplementary tables. Genes are given as human symbols even where the study used another organism, and not in the table's order.

Column: 41467_2024_Article_48616.nxml-Table_1-Genes
Genes (11): FGFR2, MET, FGFR1, RET, FGFR4, FGFR3, NF1, KIT, TP53, BRAF, ALK

Column: 41467_2024_48616_MOESM4_ESM.docx-0-Gene
Genes (8): APC, ZNF804A, ABL2, SLC34A2, ALK, NOTCH1, HRAS, PTPRD

Column: 41467_2024_48616_MOESM5_ESM.docx-0-Gene
Genes (7): OCA2, OR4C46, OR2L8, CYP4B1, POM121L12, OR2T34, EPHA3
